Paper: PMC12721125 (part 116 of 164)
Source: Rummagene, which extracts columns of genes from supplementary tables. Genes are given as human symbols even where the study used another organism, and not in the table's order.

Column: peerj-13-20467-s006.xlsx-c5_go_v2023_2_Hs_symbols-Unnamed_498
Genes (343): PAXIP1, NIPAL2, NCCRP1, MTCH2, NFATC1, WDR72, SEPTIN9, GFI1, KARS1, HYAL1, TAS1R1, EPB41L3, HENMT1, GAL, MAPRE2, MVP, IL4, EYA4, RNF146, RACK1, OTUD5, P2RX3, LYAR, ZCCHC3, FDX1, TSHR, TPCN2, NIN, HDAC6, SLCO1C1, PRDX3, DAGLB, FAS, NR3C1, EPHB2, TNFSF11, TLL1, EXOSC7, MRPL48, GPM6A, SIRT6, TARDBP, TFAP4, ITGAX, SLC30A6, FSIP2, GOLGA8H, EVPL, LAMP1, FHDC1, LMO4, INPPL1, TAF11, MID1, PDLIM5, FGF3, MAP1LC3A, SLC27A1, UBE2C, HMMR, UFD1, DOCK4, RGS9BP, ROGDI, SCN4A, PLPP2, XKR8, TBC1D10A, VEGFC, PITPNM1, RNASEK, IL31RA, UBE2V2, MCTP1, TNFAIP3, NGFR, SV2B, RNF115, USF2, RNF41, NDUFA2, SSBP1, SNX17, TIAM1, SLC18A3, KLF15, SLC5A10, ITPR3, SHOC1, LRP1, KRT1, NDUFS4, POPDC2, ITGB5, UBB, RRAGC, GATAD2B, FBF1, LGR4, IL4R, F2R, GRK3, SETD1A, GRN, SOCS3, PTGIS, UGGT2, FLOT2, INAVA, PELI1, MRPS21, SH2D2A, TAFA5, UQCRB, INPP5D, PARD3B, TFAP2A, IL1A, MLXIPL, NAV2, SHOX2, VASP, HTR2A, MECP2, MID1IP1, ZMYND11, SOX9, IRAK3, MYD88, KDM2B, MEIG1, STXBP4, LILRA4, HEXB, GRTP1, KCNMA1, KREMEN1, PCDH18, PRPS1L1, EPHB4, PHF1, GJC2, KIF21A, YJU2, KRT81, UBAC2, ETFBKMT, GNAI2, FMN2, NCOR2, EIF2AK1, HOXA11, MT1F, FAM8A1, STK25, IFNL1, PTK2B, PDZD7, LILRB3, PRSS37, SLC17A6, IGFBP1, RBM15, RAB23, MTMR6, PFKL, TRNT1, PIK3C2A, INS, NKX6-3, RTEL1, RAD21, LYPD8, PGLYRP3, LTBR, WNT11, TRIM38, SPARCL1, SLC2A4, NDNF, IFNA7, GNS, HAPLN2, LGALS9, GORASP1, INO80C, OAS1, PIGQ, SLC4A7, GDF6, NRROS, NFE2L2, GNB3, PTPN2, RBM15B, SLC25A5, MED1, PRRT1, HBEGF, LEF1, SEMA4A, ZNF593, IGFBP5, NAB2, USP27X, YAP1, H4C14, EIF4EBP3, FCER2, SIRT2, NEK2, IRX2, OR6N1, PEMT, RIPPLY3, UST, IGF2BP1, NKX6-1, SH2D1B, WNT5A, SHLD2, XIRP1, NOX3, RBM14, PPP2CA, NOD2, DHCR7, ELP6, FES, IQGAP1, PRKACA, RET, RIN3, GBP7, RPS27L, WNT10B, RAPGEF2, MYH11, SRGAP3, NKX3-1, HSP90B1, NPHP1, LYN, PDGFRB, PSTPIP1, SGK3, PRPS2, MGME1, MMP7, TIMM22, KAT5, SPATA31C2, E2F2, TRPV4, GAK, SRC, NOTCH2, PDC, MPC2, MET, SLC25A23, P2RY4, PLA2G4A, USP22, GPR179, SDC4, DTYMK, LRP8, TARS1, ZBTB7B, GMFG, SIRPA, OR2Z1, NR1I3, NPY5R, TMTC4, NDUFS7, RAB28, WHAMM, EVPLL, SPP1, SLC4A11, SLC5A6, SOCS4, PPIL3, HPGD, HPCA, HMGB2, PSD2, TWSG1, INO80E, STX1B, KIF9, SPRED2, TOMM20L, STYXL2, PCDH17, EXOC4, GUCY2F, FGF4, SFN, NSG2, EBAG9, HELB, STX11, RCC2, PRKN, LMO7, TACR3, SH3YL1, SEMA4F, NDP, P2RX7, PRKCI, POLI, NDOR1, TAFA4, NOP53, GPRC5D, TAF9, FOXB1, PPME1, GBP1, KCNN4, ZC3H12A, IRF7, FOXO1, NLRP14, YES1, LPXN, HSF1, MAGI1, RAB1B, EZR, RPGR, KCNJ3, WASHC2C, ELOVL6, MLH1, FGF20, SFRP1, FASTKD3, TBX21

Column: peerj-13-20467-s006.xlsx-c5_go_v2023_2_Hs_symbols-Unnamed_499
Genes (342): PRKN, SLC27A4, TRIM5, MEF2C, PFKM, PTPN6, RIT2, WASHC5, SGMS1, LGALS9B, SLC2A5, MED25, VASH2, LPIN1, FGF4, HPGDS, NEDD9, PECAM1, IGF2BP2, INO80D, IRX3, GDF7, JAKMIP1, PTK2, NOTCH2, NEK6, TNFRSF11B, PRKAR1A, UBE2E2, XIAP, SCN4B, P2RY1, XIRP2, IL5, MEIKIN, RARRES2, POPDC3, F10, STX12, USP15, MAP1LC3B, KIF21B, WRN, NOC2L, SV2C, USP29, MYH3, HSPA5, FASTKD5, DHFR, SLC31A2, IFNL2, LRP2, EME1, TFAP2B, SLC4A8, IL1B, TAOK1, VIL1, LEO1, UMOD, OR6N2, XKR9, OCA2, SPN, EXOC5, TIMM23, GRPEL1, SIK1, PSEN1, EZR, LBP, MORC3, NIPAL3, METTL1, SMPD1, IL6ST, ITGB1, PDPN, TIPARP, PDCL, NOX4, ZEB2, DALRD3, HMGXB4, TTC5, PHB1, EPO, FDX2, IRGM, SH3BGR, UQCRC1, TWIST2, EIF4ENIF1, PSD3, MEF2A, NEDD4, GPR37L1, RAD50, TRAF3, ITPK1, SIRT1, GPR149, SPATA31D1, SETD2, PPP4R4, LGR5, RND3, LTF, TAS1R2, NDUFA1, KRT82, E2F3, IL4R, SLC6A1, NBN, TARS2, SHTN1, FOXB2, SFRP2, FAP, PASK, MAP2K2, MMP8, NFX1, EXOC1, WIPI1, EZH2, SPP1, INS, RBM15B, PITPNM2, PIK3C2B, MTOR, MISP, FST, LILRB4, RBM20, MARCKS, LYN, PGC, F5, EIF2AK2, KLF7, SLC39A7, ETFDH, NFATC2, FIBIN, KAT6A, TCF7, KDM5B, OR3A1, WDPCP, PRKAG1, GAS1, SYNGAP1, SGTA, DUOX1, NDRG3, SLC25A22, ZFPM1, SEMA4G, INSM1, INPP5D, SHPRH, RPS3, IQGAP3, SUSD2, KCNMB1, PPP1R8, KRTDAP, NR3C2, SPTLC1, SIRT6, IFNA8, TNFSF12, RHO, FGF21, MTMR9, MYH9, RGMA, OAS2, PDXP, H4C15, GOT1, TRPV5, KAT5, TFPI, FEV, PRIM2, TNFSF11, POLK, RAB6C, TREM2, KIFC1, SLC25A24, LRRC70, LYST, STAT1, ID1, NDUFA3, ZAP70, ZNF622, ZC3H12A, SIGLEC16, HPN, UBC, MAP10, TYMS, HELQ, TBC1D24, GBX2, RUVBL1, PCID2, TBC1D20, RNF148, GFI1B, NR2C1, RNASEH2B, SPTBN4, SETD1B, RNF5, IGFBP5, P2RX4, TOMM22, VDR, NOS2, GNB3, KCNJ4, MS4A1, PRPSAP1, FCGR1A, TBXA2R, RDX, EXOSC8, TAF12, SOCS5, LOXL2, GJC3, GCLC, IRF3, HTR2B, PDPK1, RNF121, HCAR1, RSPRY1, FBXL13, MT1G, FRAS1, PRR5L, MYOCD, FASTK, TLL2, HOGA1, ZMYND8, NIPBL, KLF16, LILRA5, HID1, VAV1, STK26, P2RX7, EPHA10, PEX7, HAPLN3, FLRT2, FMO1, MRPL49, UBE2D3, INPP5K, TBCA, GSK3A, NKX6-2, PCDH8, NAV3, PLA2G4B, HOXA5, GRK4, STX2, EMCN, NLRP2, PHF10, DDI2, KCNQ1, SEMA4B, SOD1, NTF3, NPHP4, P2RY6, SPRED3, PLPP3, SHLD3, MRPS22, MMP14, HSF2, SLC17A7, SLC4A4, RCC1, UBQLN4, FGF8, GALR3, DOCK5, PIGS, SLC5A11, MELTF, LRG1, YJU2B, SIX1, RAG1, HDAC8, HFE, NOX1, YY1, GPC1, KIT, WNT11, PTPRS, NDUFS5, PPP1CB, HES1, ROR1, NKX6-1, GNB4, PRPS2, GMIP, GREM1, NIP7, NR0B2, RAB29, TANC1, NECAB2, GBP2, HCFC1, SELENOK, IL6, USP33, PTGS1, SSRP1, L1CAM, MGMT, PCDH9, EBF4

Column: peerj-13-20467-s006.xlsx-c5_go_v2023_2_Hs_symbols-Unnamed_500
Genes (344): SH3BGRL, PTCHD1, TRAF6, DOCK7, MAP1A, RBM17, FGF5, MTURN, HOXB4, MMP2, SETDB2, RAF1, MAP3K5, INS, NOTCH1, GNB5, WNT4, FAXDC2, STAG1, FBXL7, SRD5A1, FAS, TIMM23B, F7, SLC5A12, PLA2G4C, P2RY12, PIGT, SPOCK2, INSIG1, STX3, NDUFA5, ERBB2, ILF3, UBE2G2, NKRF, OR6P1, EXOC2, ETNK1, NR4A1, KAT6B, HSF4, LGALS9C, NPHP3, RASA1, SCN5A, FGF9, SEMA5A, POFUT3, SGPL1, EZR, TAS1R3, TFAP4, NES, GPER1, KDR, PPP6R1, SGK1, ZNF658, RNF122, FEM1A, LRP5, NLRP2B, UIMC1, LRPPRC, SLIT2, LGALS3, ZC3H8, ZC3H12A, SLC25A25, USP13, XCL1, IFNL3, HPX, FIG4, EXOC6, GOLGA8J, KCNMB2, NPHS1, UQCRC2, PTGS2, FGF22, EIF4G1, TBPL1, PCLO, ILK, SLC17A8, STK24, RAG2, SLC6A4, DUS2, PHB1, YJEFN3, FMO2, IFNB1, MKKS, MAD2L2, HES5, OR2Y1, MFSD12, GPR161, GSK3B, SPRY1, ISL1, DHFR2, LRIG2, MYH6, GRK5, IL5, IPO5, OR3A2, SYF2, MMP9, RAB34, TBCB, RNF220, POU4F1, RGS14, PDE4C, PRXL2C, NMD3, PF4, HTRA2, USP18, VCAM1, PABPN1, EXOSC9, ZNF366, PLPP4, SIRPA, PELO, INO80E, SIRT7, EME2, FLRT3, RAB31, RIMS1, IP6K1, LOXL3, KIF22, SEMA4C, SLC2A6, NR1D1, NECTIN1, NLGN1, KITLG, SLC2A2, ISCU, H4C16, SLC4A9, RNF149, PSMA8, LTK, ZFAND5, OCIAD1, ROM1, IL6, GNRH1, LACRT, TGM2, RAC1, POLR2D, LGR6, ROGDI, UCHL5, SKP2, E2F4, ITCH, SLC2A4, TNNI3, STAP1, YES1, NIPAL4, DAO, WIPI2, HEG1, MYCBPAP, GREM2, TCIRG1, NRARP, PITPNM3, PTPN1, TOMM34, PRKAG1, LAMA1, ECSCR, SPTLC2, HCLS1, HERC5, SRCIN1, EIF2AK4, GJD2, KLHL3, HPRT1, IGF2BP3, SPATA31D3, ITGB2, MAP1LC3B2, MRPS23, EMX1, TUT1, MISP, VRK2, OAS3, PGAP1, HTR2C, XRCC5, VILL, NCF1, IFT122, YTHDC1, STK3, GAS6, UBE2D3, PRKAG2, NFKB1, PHLDA3, RBM24, NDUFA10, KCNA1, RAB8A, KLF17, RAP1GAP, PIK3C2G, GRIA1, RTN4R, NEXMIF, TMEM59, PCDHB10, NOX4, NTF4, HGS, LILRB1, NR2C2, P2RX5, MEIOB, METTL14, GRPEL2, STX16, NLRP3, NECTIN2, PPP1CC, MORF4L1, TRIM58, SLC4A5, PRRT2, PHB2, MSN, EPHA2, EPPIN, MYSM1, PCM1, PFKP, GCM1, SAT1, NFATC3, SOD1, FRAT1, HAPLN4, SVOP, GNA11, FATE1, GGT1, PTPRC, SNAI1, PPP1R9B, WDR1, FEZ1, RNF121, JAG1, TRPV6, TEC, METTL21C, SELP, GDI1, PCSK9, MYO5A, KRT83, NKIRAS1, PRPSAP1, SLC6A13, TBX18, GOT2, RTP1, VCL, TM7SF3, GCLM, SLC46A2, LDLR, LIPA, ZFYVE27, TNFSF13, NODAL, TAF13, SYNJ2BP, WTIP, RPS4X, KCNJ5, HIPK2, SIN3A, RNF7, RUVBL2, SH3D19, TYROBP, HMOX1, GAP43, VASP, MEF2C, PRKCA, TNFSF4, JAM2, MALT1, SIRT6, TAOK3, HSD17B10, PFN4, SIX2, KCNQ2, TARS3, PSEN1, TYK2, MRPL50, FOXC1, ZNF580, SOS1, IRAK1, SKIC2, HCAR2, NDUFS6, LRRK2, F11R, RELN, MT1H, TBX21, PACS2, INSM2, GBP5, SETD2, PRPSAP2, KIFC2, IL10, MARVELD2, NFYA, WNT11

Column: peerj-13-20467-s006.xlsx-c5_go_v2023_2_Hs_symbols-Unnamed_501
Genes (346): INHBA, HCAR3, UBXN6, SLC8A1, HEMK2, WNT4, TCP1, TNNC1, SFN, KAT7, SYVN1, MT1M, PTH, RAP1GAP, NLE1, NR1H2, RAB38, GJD3, PRKCB, NEUROG1, TOMM40, SETD3, TNFSF13B, SIX1, SERPINE2, DOCK8, PKD1L2, IFNL4, SLC6A17, STK38, NMT1, MRPS24, E2F6, SEMA5B, TBL3, FBH1, SRF, MRPL51, PRX, IRAK1, SNAP29, GPR137, F2R, MAP2K6, P2RX6, SRD5A2, RBM19, UCN, LRIT3, F2RL1, KLC3, SLF1, TFPI, HDAC2, KLF4, SH3BGRL2, METTL16, RAB32, EXOC6B, LRRC59, PPP2CA, SAMHD1, ZNHIT3, NOTUM, GATA1, INSIG2, GCFC2, MNS1, UQCRFS1, PDE6A, MBL2, SORL1, PCDHB11, ITGB3, ICMT, FOXC2, FABP1, LAMA2, OASL, RHOA, VDR, RANBP3L, SOX11, PIGU, NSD2, FGF7, SIX3, NFKB2, PDCD4, RNF8, EIF4G2, LIG3, PHF14, PPP1R12A, ZNF410, GSN, LACC1, IFT172, SLC6A9, LMBR1L, FGF23, RNF150, NTRK1, HEY2, TIMM29, RPE65, ZNF639, HJURP, STAG2, GRK6, IKBKE, H4C2, FLT1, WNK4, NPFFR2, KCNJ6, SLC5A2, RIMS2, GRM5, TSPOAP1, SYAP1, GOLGA8K, MAP1B, TIPARP, RTN4RL2, MYRIP, RPGRIP1L, RPS6KA1, KCNQ3, EPHA3, ENPP1, FBXO5, ETNK2, TAF1B, SPRY2, MALT1, EIF4E, VPS4B, ENC1, LRP6, NEURL1, FAAH, OCIAD2, LRRFIP1, HTR3A, PRKCD, SGPP1, UCMA, GRIA2, ITGA3, FMO3, GNG10, STARD13, HRC, SLC30A1, USP14, ZCCHC3, PIK3C3, PGAP2, NLGN2, STX17, ZNF580, PPP6R2, GNA12, FEZ2, SCN7A, ZP3, TSC2, WBP1L, MYH7, NECTIN3, RBM25, RNF123, OR6Q1, WWOX, PSME4, UBE2J1, STX4, KLF18, SPON1, FGF6, NDUFA6, USP38, SLC25A27, RASIP1, IL6R, MEFV, IRAK3, NDFIP1, LILRB1, ZEB1, MUSTN1, XRCC6, MTCL1, FEM1B, IMMP1L, MKS1, RASGRP4, SLC4A2, GP1BA, NFYB, ECT2, SPATA31D4, WNT7A, RTP2, SQSTM1, PAF1, PSAP, NR2E1, TDG, GDNF, IL1A, HOXB7, FBXL4, TGFB2, NIPSNAP2, FASLG, PLPP5, VEGFA, SLC4A7, MEIOC, ZBTB7A, GPR179, PTAFR, PTEN, LURAP1, USP2, PLA2G4D, XCL2, VAX1, ZNF74, PERCC1, PHF10, P2RY6, LSM14A, SLC27A1, MNAT1, TMPRSS11A, PCTP, FCGR2A, SEMA4D, ZC3H12A, NR4A2, DARS1, HPSE, LAIR1, KCNA5, SNAI2, RAC2, HSF5, PRKAG2, KRT84, TRAT1, NODAL, HGSNAT, KIF26B, STK31, PSMA7, RABEP2, GDF15, SIRT2, RNF125, RET, TRIM6, TBCC, MAP1LC3C, TBX2, MGARP, PTPRC, MLC1, SLC2A8, NDUFS7, NOG, WNK1, PGF, PHB2, UCP2, OR2Z1, NLRP3, LHB, NPHS2, PAX2, HOMER2, ROR2, MEGF8, NFATC4, PGGT1B, INS, NPHP4, HSD17B12, HERPUD1, LILRB4, TFPT, MARVELD3, PRPSAP2, DHFR, JAG2, JAM3, SLC39A9, LEP, GPC1, OR3A3, FRAT2, MYD88, SAT2, TPCN1, DYNC1H1, FGFBP1, IFNE, SLC18A1, ITGA2B, POU6F1, EPRS1, IL6, GDI1, SGK2, ISM1, HAX1, INSR, TESPA1, NKIRAS2, SIRT1, KCNMB3, GSK3A, WDTC1, PGM5, TACC3, KIF23, NF1, GCM2, NDUFA12, PCSK1, TUT4, HERC5, PIAS4, TMF1, FKRP, POLR3G, TAS2R1, SH3RF1, EXOC7, PVR, FUT6, ERBB3, MFSD8, MORF4L2

Column: peerj-13-20467-s006.xlsx-c5_go_v2023_2_Hs_symbols-Unnamed_502
Genes (338): FBXL12, MRGBP, TNNT2, RETREG3, NDFIP2, OCLN, MRPS25, FABP1, EXOC7, RNF166, PPP6R3, IP6K1, HCLS1, PCDHB13, ZFP36L1, RNF175, TAS2R10, SLC30A10, STX19, SS18L1, PDGFB, IL1B, MYH9, HIPK2, MET, GDF2, LRP1, ZC3H13, PTPRJ, SLC25A28, TBCD, OR6S1, NDUFS8, NDUFA2, KAT8, WWTR1, TPCN2, HS2ST1, STX5, RABGAP1, FCGR2B, EDA2R, GSTM2, PPARA, NOP53, FUT7, PTGDS, LYAR, VAX2, TSG101, FGF9, MYB, MYL2, NAPRT, GOLGA8M, MAP3K5, SH3RF2, TBX5, TGFB2, SEMA6A, INTS13, MT1X, ERBIN, MAP1LC3A, RMDN1, PTCH1, SLC35A1, LHCGR, PTH1R, SIRT6, GPRIN1, PALM3, IFNLR1, GDPD5, MOCOS, UCP3, PLA2G4F, NHLH2, STK32A, GATA2, PIGV, NNT, ZYX, EIF4E2, SSB, PAK1, TDP1, GNA13, PHIP, NLRP1, KCNC1, LETMD1, VSIG4, LSP1, MCAM, SETD4, TIMM44, SFRP2, TTYH1, PIDD1, LAMB1, PLPP6, PHACTR1, PAX6, FBXO7, SKI, FMO4, IL6ST, ZFAND1, JHY, LRRK2, NOG, SLC9B2, UBE2J2, PGAP3, LAMP1, RAB38, DYNC1LI1, STARD8, SLC30A8, DARS2, TCOF1, LOX, SLF2, IFNG, HDAC3, ENPP3, EPHA4, SLC4A8, FGFBP3, ZNHIT6, HERPUD1, GRK7, SPATA31E1, TFRC, SIX4, WAS, PPP2R1A, INTU, SRF, RAPGEF2, FOXD1, HSD17B4, GDF3, OR4A15, TLR3, RTP1, IER3IP1, SCN8A, PKD2, NLRP4, TRIM65, UEVLD, EXOSC4, SPON2, SH3BP1, POMP, NLRP5, RBM4, PDE6B, SLC27A2, MAP2K4, PRKD1, WRAP73, NTRK2, ITGA2B, RUFY3, PIK3CA, NR4A3, FGF7, SLAMF1, FGF3, TAF1L, HOXC11, OR3A1, ZNF451, HCRTR1, SATL1, PRTFDC1, FERMT2, RNPEP, ITGB1, MORC1, HTR3B, PIK3CD, KLHL41, IRAK2, FAM107A, METTL3, EIF4G3, NAA40, PGK1, WNT1, MAP1S, KCNQ4, UIMC1, FKTN, KRT85, GDI2, RBM38, VEZT, NFYC, ERBB2, SFRP1, WNT5A, PSEN1, NFKBIA, TNF, IRF1, SNCA, HSFX1, SPDYA, TNFSF14, NR2E3, DPCD, GCH1, NPHS1, RPS6KA3, RNF125, TGFB1, NTRK1, SLC5A3, NPLOC4, ZDHHC5, GNG11, MRPL52, SNX10, SEMA4F, SLC6A20, H4C3, STAG3, KLF2, ZDHHC12, IMMP2L, RPL13, PDGFRA, USP22, TIE1, SLC18A2, WNK1, RPH3A, SLC5A5, SLC8A2, ENO1, TUT7, MGRN1, KCNJ8, SGK3, PPP1R12B, USP19, PTEN, PTDSS1, NR1H3, E2F7, RAB3A, HLA-DRB1, LIMD1, GRIA3, MLF1, LILRB2, NRAP, GPC3, RND2, KLRC4-KLRK1, PRKAR1A, RBM20, SZT2, PHC1, LACRT, KLHL10, GJD4, FLT4, MMD, RBM11, SH3RF1, PRKCD, TMPRSS11B, PYCARD, P2RX7, MEGF9, TOMM40L, FABP4, INSR, NFE2, RAP1GAP, GPR137B, LURAP1L, LIG4, HHLA2, MEIOSIN, RTP3, KCNMB4, RAC3, IFT52, LRP8, NFIA, OBSCN, NPR3, ITGAL, HOMER3, F2RL1, IKZF1, UFD1, IRGM, NF2, MTMR2, GRN, GPER1, TAF1, NEDD4, INSM1, TFPI2, FAAP100, PCYT1A, FRMD4A, FBXW11, SARS1, FEZF1, HRG, DHX15, SYN1, XDH, ITGB4, NDUFA7, KIF24, IL6R, NOL8, VGF, PHPT1, F2, HEXIM1, FBLN1, YTHDF2, ILK, JUNB, GSK3B, SOX17, SLC8A1

Column: peerj-13-20467-s006.xlsx-c5_go_v2023_2_Hs_symbols-Unnamed_503
Genes (338): MORN2, SLC38A2, TAF10, SLC8B1, UQCRH, LRRK2, STAT3, LAMTOR1, NTRK3, RNF126, VSIG10, HRG, NDUFA3, RBM22, PRELID1, ITGA3, KIF25, MEX3D, LYN, IRGM, IFNK, HES1, LILRB4, MRPS30, FGFBP1, KCNC2, RPS6KB1, TJAP1, IP6K2, GEMIN2, KLHL3, TOP2B, TUB, TGFB2, ZNF541, OR6T1, GPR171, TDRD1, PDSS2, PIK3C2A, SCN9A, PTEN, STAT1, SNCAIP, NFIB, PGR, SLAMF6, FBXL13, PTDSS2, OR4A16, DBH, FAM110A, TRIM68, NOTCH1, SPACA9, ITGAM, SEMA4G, RAPGEF2, VPS41, PHOX2B, RNF167, GOLGA8N, JPH3, SOX18, RBM44, GFAP, FXR1, HM13, FMO5, USP44, IQSEC1, ITGB5, IQCJ-SCHIP1, IFNW1, SLC6A4, FETUB, SH3RF3, PTPN1, PGAP4, MDC1, TGFB3, KLF3, RTP2, PTGDR, NHEJ1, EIF4G1, MYB, ZDHHC8, TDP2, XBP1, RAB27A, KRT86, MT2A, FOXD2, FGF8, ZC3H14, SEMA6B, PKD2L1, E2F8, SACS, TMPRSS11D, IKZF4, STING1, NFE2L1, SPP2, MAP3K7, ENO2, NAPSA, PLPP7, MAP2, RAB3GAP2, NOMO1, UPF1, IRS1, MYF5, NLRP5, HSFX2, SLC5A4, SFTPD, PPP4R2, TAS2R13, NPNT, HCRTR2, ZRSR2, RAMP1, SPRED1, PHLDB1, RGMA, PIK3CB, PTX3, INTS3, SKI, STK11, PDE6D, SMAD7, NOL3, PTPRC, IZUMO1, GPLD1, TLR9, TAF9, MIB2, HDAC1, TBCE, FRMPD1, IL2, HNRNPK, PIGW, KCNJ9, EIF4H, MDGA1, ENPP7, ZDHHC5, LAMP2, FLNA, HSD17B8, PLA2G5, SARS2, NEGR1, IFT57, RNPEPL1, PPARD, KAT14, PRKAR1B, TNFSF11, H4C4, SIRT7, WASF1, MORC1, SHH, LAMB2, GPI, PIK3AP1, NDUFA8, NAA50, RNF157, HGF, PRLR, UNCX, RBPJ, PTGS2, KCNQ5, SYN2, MERTK, MAP2K6, PTK2, LGALS1, DHX16, SLC25A3, GDF6, SLC18A3, MLLT11, TBXA2R, TPT1, IMPACT, KCNN1, VSIR, SLC8A3, LIN28A, F2RL2, SSNA1, PTK2B, ZMYND10, STXBP6, NR5A1, HRH3, LIN37, PIERCE1, TTYH2, NDUFV1, WNK3, PCK1, NKAPL, EXOSC5, GZMB, ONECUT1, FBXW8, ZFP36L2, GRM5, HIF1A, NLRP10, RBM4, OR3A2, POU2F3, ESAM, PHC2, NQO1, IL7, NLRP6, STX1A, NHLRC1, MAP1LC3B, FGFR1, TOMM5, MYO18A, NR1H4, FCGR2C, MMD2, PCYT1B, SH3BP2, SLX1A, P2RY1, METRN, MSL1, TGFB1, GRIA4, TYMP, GDNF, RABL2B, LMBRD2, EXOC8, GNAQ, SLC8A1, LRP2, KLRK1, FEZF2, ZMPSTE24, STX6, FADD, DYNC1LI2, GJE1, USP25, KNL1, HS3ST1, ZC3H15, NR1D1, NFAT5, IFI27, OXSR1, TAF3, USP8, MRPL53, GRIA1, SLC27A3, VCL, KDM1A, SGF29, RTP4, PAK2, GRP, FGF4, RAPGEF3, SCP2, RPL28, GIGYF2, RPL7L1, DPEP1, MACROH2A1, SETD5, FAAP20, EPHA5, OCRL, UBE2L3, HTR3C, UMODL1, EDAR, IMMP2L, SLC4A9, PPP1R12C, NDN, RAB3B, NR2F1, FAH, FBXW7, MYL9, INTU, PRKCI, PDPK1, YTHDF3, TIMM50, PIK3CG, IL6ST, WNT10A, MET, GATA3, FA2H, GNG12, SLC35A2, HOXD3, SLC34A1, LOXL3, GHRH, SPATA32, GSTO1, TNFSF15, ERBB3, FN1, RNF19A, WRAP73, IRAK3, STK32B, RNF24, PCDHB14, SGPL1, HDAC4, LTC4S, WNT5A, NRP1

Column: peerj-13-20467-s006.xlsx-c5_go_v2023_2_Hs_symbols-Unnamed_504
Genes (335): TIMM8A, USP47, SELENON, E4F1, MACROH2A2, SLC7A5, PIDD1, INPP5E, PLPPR1, NMB, TGFB2, PTGIS, HTR1A, RABL6, SLC18B1, WNT11, H4C5, METTL14, ERC2, NDUFA9, FGF10, TP53, ZMIZ1, TAF9B, IQGAP2, LYN, IL6, GRIA2, ARK2C, WNT3, TMEM38A, FGF5, ITGB6, PIK3CD, F2RL3, WASF2, PTPN22, FOXD3, YWHAZ, TULP1, FGFR2, PCK2, ZMYND8, SHISA5, SH3RF1, IFNL1, FOS, SLC15A2, ELANE, SGO1, NUAK2, HILPDA, LEP, KLF4, PIGY, METTL3, HS3ST2, TDRD12, STX7, MAP2K2, KCNRG, HES5, GNG13, HSFX3, FMNL3, GRID1, SARM1, SLC35B4, TAF4, NFE2L2, NOMO2, PTGDR2, PTN, PEX13, HSP90AB1, POU4F2, RAB3C, IL7R, FAAP24, IRGM, HPSE, IKZF5, SLC27A4, HSD3B7, PTPN2, MOV10L1, KNTC1, SWAP70, PPWD1, UBL4B, MAD1L1, PIK3R6, OR6V1, P2RY4, MDGA2, TGFB3, MAP2K7, PTK2B, PCDHB16, MMS19, USP26, PDIA2, PHLDB2, FGFBP2, EXT1, PPP3CA, IPO7, SLC25A30, ZC3H3, HJV, PLAA, LRRC17, RTP5, TGFBR2, SKIL, STAU2, KIF26A, UQCRHL, LAMP3, IP6K3, PRNP, FGD1, RAET1E, SMARCA2, LIN28B, PKD2L2, EIF5, NR5A2, SLC8B1, GFER, NLRP14, NFKBID, KRIT1, MICALL1, NLRP6, ETS1, TBXAS1, TMPRSS11E, OGN, SOX2, ISM1, ITGA5, DBI, IZUMO3, OR3A3, SH3BP5, EPHA6, MT3, IRAK4, SYN3, KCND2, MYH10, STK11, TPO, DHX29, RPS6, XCL1, SLC39A12, RPS7, SEMA5A, LIN52, NIPBL, NEDD9, SEMA6C, TNFSF18, FAAH, ZFYVE1, PTEN, SNCB, MAP4K2, SLC9A1, PIH1D1, SLC39A14, NOTCH2, LRRC32, KCNK1, EXPH5, OR4A47, FCGR3A, STK32C, PPP1R15A, RARA, RTP3, PTPRD, MAP1LC3B2, IHH, HACL1, DPP4, FASTK, RBPMS, GOLGA8O, NAA60, MYF6, RGS2, MIMS2, NR2F2, HMGCR, P2RX7, HTR3D, SPATA46, SLC4A8, SH2B3, GRTP1, FDX1, MYO1E, TAF2, TAS2R14, VTCN1, TENT4A, HIC1, SRPX, GEMIN4, GLP1R, NEURL1, SLC5A1, TRIM8, RNF168, GATA4, FCGR1A, GFI1, TLCD1, MAP2K5, GPLD1, GDF7, LGALS2, LCAT, MRPS31, EDN1, VAC14, MYLK3, NR4A1, NDUFV2, SPAG1, GTF2B, MMP14, MICALL2, VEGFA, SH3BP4, SLC5A5, HNRNPL, PYCARD, STX1B, ROCK1, STS, GNAS, DYNC2H1, HDAC2, JPH4, NPPA, KDM1B, RNF128, RAB3IP, KCNN2, UPRT, ZNF653, STAT3, SHH, GPR37L1, WDR24, MFSD2A, SETD7, FOLR1, PDE6G, KLK4, ITGAV, TTYH3, PIF1, FZD4, LIMS1, UGT1A1, MORC2, MRPL54, IRS2, IFI6, TBCEL, GHRL, GLI2, NMD3, NLRP3, USP1, XRCC6, SEPSECS, NHLRC3, RBM23, INTS7, RORA, RELA, GPT, LPAR1, NR1D2, METTL18, NIN, NR1D1, PREX1, PAK1, PARK7, GSK3A, SPRY1, FBXL14, VSIG10L2, COXFA4, RBM14, POFUT3, FAM171A1, PGS1, RAMP2, ZNRF1, FGF9, HDAC6, RNF4, IL7, XRCC5, ENO3, PHC3, RBM42, MSL2, SLX1B, TOMM6, STK3, RPS6KB2, PER2, PRKAR2A, PIK3CA, INHBA, ENY2, LSR, KAT2A, TH, NOS1, FER, PRKCQ, TRDN, NUMA1, SLC6A6, NBEAL2

Column: peerj-13-20467-s006.xlsx-c5_go_v2023_2_Hs_symbols-Unnamed_505
Genes (337): SLC25A37, GFRA1, REPS2, PTGIS, HIPK2, FGF13, ZNF335, ZNF304, NDUFAB1, MYO1G, SOX7, FANCC, HDAC6, WNT16, MELTF, SEMA6D, SLC6A9, ROCK1, WDR45, SUCLA2, MPC2, MAPK8, PDE6H, EXT1, PARP14, HEXIM1, IPO5, UBQLN2, NRAS, GTF2F1, LIMS2, KCNS1, MAP3K11, PHF20, HS3ST3A1, SH3KBP1, SEMA5B, USF1, RAB12, RRM2, SLC19A1, SMARCA4, RPS9, FDX2, PPP1R9B, NDUFV3, IRGM, STK4, KRT16, FASTKD1, SH3RF2, EPHA7, PIK3CB, H4C6, PI4K2A, RBM44, SYNDIG1, HIPK1, GRID2, SETDB1, PROM2, SBF2, NPR2, IL7R, PLIN5, PQBP1, MPHOSPH9, PREX2, SACK1H, TCP1, FBXL15, XCL2, TAF4B, TAS2R16, GHSR, TNFSF4, FGFR3, MAP3K1, SELENOS, SLC15A3, PHOX2B, SHTN1, SLMAP, WNT3A, ELF3, NME1, PAK2, EPAS1, SIAH2, HLA-DOA, ENO4, MIP, IFNGR2, METTL3, PIK3CG, HSF1, FGD2, TGFBR1, SNX17, SYK, FABP1, GNG14, TDRD5, SLC6A1, OLFM4, PTPN3, PKN1, UNC80, PIK3C3, NOMO3, FES, GLRA1, KAT2B, EIF5A, ITCH, WDR47, HTD2, FAAH2, F3, NLRP7, ITGAV, GPT2, RNF175, RBPMS2, GATA6, NPPC, KDM3A, PCDHB2, NEUROG1, SPMIP7, UGT1A4, MYLK3, IREB2, EDNRA, UQCRQ, GPNMB, STOX1, HAP1, IL33, PPARGC1A, PKDREJ, DBT, PPP3CB, NAP1L1, INSR, MIS18A, TAOK1, LPAR2, ISL1, TRH, HSPA1A, MTM1, DHX30, PDE4D, RARB, IL9, NCF2, RCC2, SLC37A4, YY1, GLI3, JSRP1, FCGR3B, IRX3, GRIA3, STK11, KCNE1, IRF1, TREM2, GEMIN5, STAT5B, KPNB1, TMPRSS11F, HSFX4, PIK3CD, MRPL55, FOXD4, GDNF, HMMR, MYLK, MORC3, NME5, NDUFA5, RAB11FIP2, RAB41, RAB3IP, SLC27A5, FZD5, NEK10, GTF2H2, NSMF, GFRAL, PEX14, NFE2L3, MIEN1, LYN, KLF5, FGFBP3, PTH, LTBP1, PAG1, MRPS33, F11R, PIGZ, ERFE, S100A10, TMEM38B, SLC5A10, TIMM8B, ZNRF4, OR6X1, FMOD, PRKAR2B, RBM24, FGF6, STUB1, FGFR1, GSK3B, WASL, PTPRO, NR2F6, NOS1AP, TRIM24, RAMP3, YAP1, RAD18, FOXA2, STX8, USP38, IL10, ITGB7, RNF13, MAP2K7, VCAN, ZCCHC8, NRDC, SPRY2, RRAS2, RORB, RAET1G, PTGDS, RTP4, MICALL2, NR1H2, NME6, WAS, VPS4A, FUZ, GNAZ, INAVA, KIF26B, PRKCZ, TRAF2, JAM3, LYPLA1, NOC2L, MAD2L2, ITGAX, NR4A3, KCNN3, RNF6, GPR55, SETMAR, MROH2B, PACSIN2, RHOA, HNRNPU, IFNW1, DYRK1A, THEMIS, LGI1, SLC5A6, LIN54, TSC1, NMI, MFSD2A, SGO2, MAP1S, IQGAP1, LRRC8A, PTS, PTPRZ1, NFKBIZ, SLAMF1, HECTD1, FCSK, FREY1, STK33, STX2, PCSK1, NUP155, GOLGA8Q, NUS1, MSL3, PIP5K1A, LGALS9, THY1, USP22, SPAG16, WASF3, SLC9A1, ZNF764, SLC5A5, EZR, TENM4, NUAK1, KLK5, VAMP3, SLX4, PDZD8, KRT9, TOMM7, MYO15A, NOTCH3, KCNK10, MFSD8, ECD, HTR1B, OR4A15, UBL5, LAMP5, PIK3R1, PLPPR2, TANK, TERB1, MAD2L1, DPYSL3, HTR3E, RPTOR, PEX5, TLCD2, SRPX2, IPMK, LCK, ZBP1, SIAH1, SLIT2

Column: peerj-13-20467-s006.xlsx-c5_go_v2023_2_Hs_symbols-Unnamed_506
Genes (329): FCGRT, GTF2H4, KAT2A, PHF20L1, MAEL, TAGLN2, SOX8, GFI1B, PDGFRA, PTPRS, VPS4B, SPRY3, LOXL3, SH3RF3, SETX, FZR1, HIPK3, IGBP1, NSF, FOXC1, PTH, OR4A16, KLF6, SEMA6A, INHBA, LYRM7, FARP1, SMAD1, MPLKIP, FBXL16, NID1, PUM1, SUCLG1, RHOG, AFG2A, FGF7, YY1, PRDX6, GPR15LG, HELT, GNB5, MRPS34, FASTKD2, LTBP2, MADD, MACO1, ILDR2, FGFR2, PI4K2B, IRS1, OR6Y1, DRC1, SIAH2, LMO4, HOMER1, ITGB1, F7, OBSCN, VDR, PDCD1LG2, EZR, PAK3, PRKCD, EPHA8, WNT5A, STK25, PLPPR3, PITX2, SLC25A14, PICALM, PCDHB3, MITD1, TFF2, KRT19, HTR4, TRPA1, RAB40B, TGM2, FEZ1, RNF180, SLC5A11, SESTD1, ZCRB1, NFIA, NF1, ZDHHC6, RDX, EIF5A2, SLC1A1, STRADA, FGF2, GGNBP2, FASLG, SYNGR1, RAB13, NOP53, TIAM1, KCNS2, GRID2IP, MRPL57, MAP3K5, THBD, KRAS, WNT3, NME8, ECRG4, NCKAP1L, IHH, SMARCB1, NPSR1, MFAP3, SLC6A4, FECH, HLA-DOB, TERB2, IQGAP3, XCR1, HS3ST3B1, JAML, IL4, LGI4, RBM25, NEU4, UBR5, MRAP, HNRNPA0, MFGE8, MAP4, OMD, WDR41, MISP, SIN3A, TIMM9, NLRP8, PEX19, PPIE, TAS2R19, THY1, SLC9A2, STK35, HSP90AB1, NMUR2, LPAR3, ROBO1, PIK3CD, ERGIC3, TLE6, KCNJ11, SLC39A14, SLC7A1, FDXR, RTP5, FYN, STX3, RAET1L, FABP1, NAP1L2, HAX1, NOX5, VAMP7, SETDB2, RET, MAPKAPK2, WDR45B, MTOR, OR4A5, NUAK2, ISG15, FNDC3A, H4C7, SCGN, TREX1, PIK3R1, HSPA1B, DHX32, RAB43, TDRD6, RCHY1, SH3PXD2B, MYOCD, LRRK1, ITGB8, UNC119, ELF4, IL9, PYCARD, F2RL1, TAOK3, KCNK12, PLA2R1, NRXN1, IRF3, PPP2R5A, ENY2, GNG2, RTN1, HERPUD1, TESC, FADS1, SLIT3, TSC2, TOMM70, TAOK2, RORC, PLA2G1B, GEMIN6, TAF6, PINK1, IRX3, PEBP1, USP37, NOD2, SLC25A4, TMPRSS12, KAT5, GSKIP, MSH2, NR3C1, PLA2G10, RAD51D, EDNRB, TREML4, STX5, SAMM50, SIRT1, GBA1, HTR2A, IPO7, NUCKS1, GFRA3, KCNN4, MYO18A, WNT2, HEXIM2, NR1H3, MORC4, SLC27A6, RNF130, SH3RF1, GLMN, ZXDA, GIPC1, ZNF683, GOLGA8R, SLN, MGAT3, RPTOR, GPX1, GLRA2, NDUFA6, PAFAH1B1, FTCD, TMF1, KRTAP1-1, ITGB1BP1, GRIA4, GPR68, RARG, KDM4C, MSL3B, KRT5, HSFY1, PRKD1, PRDM6, VDAC1, MYO6, PTHLH, MYO19, IL12A, VCP, USO1, DCAF5, ITGAX, PIK3R4, SEMA7A, SMARCD1, RAB14, PFAS, LAMTOR1, PARP9, NPR2, FGG, SMARCA2, SOAT1, USP44, NOC3L, SLC9A1, HIPK2, MAP2, NDUFB1, PLP1, ITGA2, PARP3, LDLR, KIF27, OGT, RBM46, LGMN, GUCA1A, MAP3K7, ITGA5, WASF2, SUN1, RRN3, EPB42, SSC5D, FOXD4L1, TRPM4, ZC3H12A, NOTCH4, SPAG17, DYRK1B, MLH1, STRA6, STPG4, NELFA, FGFR4, UNG, FGD3, PROX1, PDE8B, SLC5A7, MICOS10-NBL1, SH3GLB1, TNFSF8, PTK2B, ROCK2, SLC15A4, F12

Column: peerj-13-20467-s006.xlsx-c5_go_v2023_2_Hs_symbols-Unnamed_507
Genes (331): TDRD7, LPP, PM20D1, FGFR3, GGT7, KCNS3, LGR4, SLC7A2, ERLEC1, FECH, PDK3, PEX3, FURIN, RTN3, ISLR2, IRF6, GEMIN7, TNFSF9, PATZ1, KAT2B, FOLR1, LDLRAP1, TIMMDC1, FCHO1, TFR2, PTH1R, STRC, IQGAP1, SCN3B, TAOK3, GRID2, OPTN, PAIP2, PRKCQ, SIRT1, HOOK1, PYY, NFIB, VAMP8, MAF, WNT2B, GHRL, PRAM1, PITX3, GTF3C4, MINK1, PID1, DRC7, VKORC1, MOXD1, RPH3A, WAC, PHB2, WDR1, NUDC, RNF133, PPIG, NKAP, PRICKLE1, MYOD1, ELMOD2, SIRT2, IL12B, RIPK1, UPB1, ZXDB, HS3ST4, WNT7A, TRPV4, PLA2G3, NNAT, VDAC2, SCN10A, TAS2R20, MACO1, HNRNPAB, H1-0, FBLN5, PRKACA, LPAR4, GNG3, GBE1, MRAP2, FBXL17, VGF, PUM2, TBC1D10A, PAK4, MTCP1, PLK1, YY2, SHARPIN, SLC25A5, SPATA6, SPAG6, MPP1, NCSTN, KDM6B, LAMTOR2, PUDP, KLF7, ONECUT1, IRX4, GRIK1, SPRY4, XIAP, PYCR1, PHKA1, TMCC1, PRKDC, FAF1, GLRA3, MACROD2, NPY5R, USP51, NR4A3, ECT2, RB1, GRIN2A, MSH4, SMARCC1, RTN4R, SERP1, HTR5A, ROBO2, SUPT16H, SOAT2, SHANK1, FASTKD3, FABP2, PGAP1, TERF2, MME, HCLS1, H4C8, DCAKD, FGF13, MYO1C, PTN, NPAS1, RNF185, LAMA1, SMO, PIK3CG, RAG1, GPRASP3, F11R, TIAM2, HES1, JCHAIN, XCL1, HTR2B, RAB17, RAB40C, ITGA6, SETMAR, SMAD2, ZFP36L1, MFGE8, FER, LTBR, PRKG1, FGG, INHBB, FGF20, SLC9A3, SHPRH, ITGB3, FGD4, NPPA, PLA2G12A, GIT1, RBM26, FGL1, NOBOX, RGMA, NPAT, OR7A10, LMNA, MYO7A, ITGB8, STRADB, HLA-A, PDCD10, PIK3R3, IRF4, MAP4, SLC25A23, RGS14, NTPCR, TMPRSS13, IMPACT, SUN2, UCN3, ZP3, TRPC1, SOX9, FZD5, SLC3A1, PJA2, NSFL1C, TSG101, SLC46A2, HSPA1A, MTPN, MRPL58, KCNK13, EEF1A2, MAPKAPK3, PLCB1, NAP1L3, ITGBL1, IGBP1C, FOXD4L3, SNCA, OBSL1, SHB, LTBP3, KRTAP1-3, NLRP9, MLC1, RPUSD3, SHCBP1L, HGF, PI4KA, RANBP1, NDUFA7, SLFN11, DYRK2, MALT1, PIN1, OR4A47, RAB1A, GP1BA, FADD, SLC8B1, GOLGA8S, SIPA1, ZMYND10, HYI, SUCLG2, UNC13D, KCNJ2, SLC5A12, RRP7A, WDR59, TBC1D10C, RHOQ, GPC3, NOTCH1, MAPK1, TOP3A, VAMP2, NRXN2, NOP53, NR3C2, ILK, SLC1A2, GSTP1, PCDHB4, ITGB1, THBS1, STX4, SCN11A, KRT8, MAP6, SMAD1, KCNQ1, SMARCA4, PTPRT, SLIT2, EPHB1, TREX1, NELFE, KBTBD8, GIGYF2, TIGIT, ZCCHC3, GABRB1, TAF7, F2, USP5, MRPS35, HLA-DPA1, NOC4L, JAK3, RP1, PDCD4, NDUFB10, EPHA5, RDH5, FAM91A1, EP300, MAP3K7, STMN1, HSFY2, LRWD1, EIF5AL1, WNT3A, FARP2, IKBIP, IRS2, MID2, SEMA6B, PRR5, TGFB2, SUMO1, SLC71A1, FOXC2, RAB5A, SLC5A8, HSPA5, TNC, RBM47, NGRN, STK36, DHX33, PLPPR4, TRPA1, LGR6, MLH3, NGB, ITGB2, MYO1A, SYNGR2, ODF2, PDZD7, FGF8, GPR173, NPTN, IL6

Column: peerj-13-20467-s006.xlsx-c5_go_v2023_2_Hs_symbols-Unnamed_508
Genes (328): UCP2, TDRD9, GPRC5B, GEMIN8, DHX34, HES2, KIF2A, RAB4A, SIRT4, GIGYF2, DCK, INAVA, WIPI1, OR7A17, GNG4, JDP2, ODAM, PEX6, MAP4K3, GOLGA8T, KATNIP, SHPRH, IL17F, HSPA1B, FABP3, PAK5, FUT1, FAF2, TAS2R3, PFN1, FOXD1, RBM15, ONECUT2, EP400, VCAM1, KCNT1, PLPPR5, ORM2, NPSR1, RAB1A, EEF1E1, SLC9B2, SUMO2, EDN1, IRX1, SYNGR3, ZDHHC1, NOL10, HES5, NGF, RP1L1, OCSTAMP, LTBP4, SLC5A9, SIVA1, RNF31, EMILIN1, FGG, SFRP1, RAP1GAP2, GRIN2C, TM7SF2, HAND2, MACROH2A2, PLA2G5, SULF1, ISL1, PPIH, MUC12, PNKD, TP53, GTF2H1, NSF, HNRNPC, TRPC3, KCNQ2, TAF9, HSPA1A, EPHB2, JAM2, TH, IMPDH2, INPP5K, SULT1A3, WNT3A, LAMA5, RBM5, PHACTR1, SLC26A1, IGF1, SLC7A3, OGT, MICA, RNF186, NDUFB11, FGR, ERP29, LTF, DRD1, ITGB1BP1, HLA-DQA1, NALF1, FBXL18, ITGB3, OR4B1, TBC1D7, FEM1A, SMYD3, FBN1, SUPT5H, WEE1, FAT1, PRICKLE4, SLIT3, SLC1A3, MMS19, NUBP1, TOP2B, FAM110C, PKHD1, PYCARD, HGS, LSM10, SCN1A, RBM27, HLA-B, TSPO, HDAC3, PINX1, PHKA2, SEMA6C, NGDN, NFIC, TRPC1, LILRA2, MAP2K1, SKIC2, FOXD4L4, HS3ST5, GLI1, ZP4, TBC1D2, SPATA6L, JAM3, HTR2C, FHDC1, SIX1, UPF1, STRIT1, IZUMO1R, JMJD4, PARK7, ZBTB16, PIK3R4, WNT5A, LHFPL5, VDAC3, SOD1, WNT7B, SMAD3, SRC, FGD5, NR0B1, NOS2, GPIHBP1, ILF3, RIPOR2, KCNQ1, HTR6, NPM2, KLF10, EIF5B, PYCR2, MRPS5, PHPT1, PTK2B, SLC9A4, MAD1L1, DYRK3, F2RL3, GIT2, NDUFC2, SMARCC2, MARCHF2, THBD, PRR5L, NR1D1, HOOK2, TBX2, VOPP1, FERMT1, FTCD, GLRB, RAB5B, GPAM, MAP6D1, MGAT4D, LRFN3, PLA2G1B, MYOG, LPAR5, TRH, IRF1, LEP, WDR19, EPHX2, KRTAP1-4, RXYLT1, GPR18, PROM2, WASHC1, STRC, NRAS, NPAP1, KLF8, PCDHB5, VPS54, GRIK2, GUCA1A, PTTG1, PAWR, SLC38A2, F2R, IL15RA, MMP14, YAP1, LAMTOR3, TMPRSS15, SLC3A2, TRPV6, RHPN1, STX5, FBXL20, MSH6, FERMT2, PLOD1, SCRIB, MRPL9, MAP4K4, ZNF205, MYOM1, MAF1, PDGFA, RPS27, NIPSNAP2, RPUSD4, PLA2G12B, NLRX1, NAP1L4, MMD, NPM1, SLC5A2, LAMA2, SP3, TIA1, MTUS1, WNK3, SETSIP, NRDC, MLC1, PRKN, PDE4B, SUN3, NLRP3, PRC1, H4C9, USH1G, NDUFA8, TLR2, IST1, QPRT, TERF2IP, NTAN1, RHBDF1, RAP1GAP, IRF5, STK38, PLK2, YES1, SPATA13, PIK3R3, PIKFYVE, SLIT2, ZMAT2, RTN4RL2, GAL3ST1, ISYNA1, G6PC2, PDPK1, MAPK10, TIMP1, PURA, RELA, HSPA8, RAB20, LMNB1, KCNJ3, MTOR, TMCO1, NODAL, SHANK3, SMARCA1, HYKK, SMARCA5, USP7, SHANK2, SMAD2, FGF9, KCNK15, RNF135, GHITM, TBC1D20, FASTKD5, TMEM131L, FGF5, MRLN, PRKDC, SCN11A, HLA-DMB, ROBO3, PRKD1, SHH, SNTA1, ZXDC, RSPO3, NR4A1, MYO1B, GBP1
